Paper: PMC6140489
Source: Rummagene, which extracts columns of genes from supplementary tables. Genes are given as human symbols even where the study used another organism, and not in the table's order.

Column: pnas.1811728115.sd04.xlsx-BC1-BCBL1_DMSO-known_circRNAs-gene_symbol
Genes (682): TANC1, IL21R, GOSR1, VPS72, SBNO1, SF3B1, CABIN1, TPRG1, CYP51A1, GTF2H3, HACL2, USP46, ATF1, TRIO, CSPP1, PALM2AKAP2, PLPP3, MBTD1, RELL1, POMT1, TET2, STK17A, CCDC125, NEK1, RAB11FIP3, RYK, CHD7, ABTB2, USP25, KEAP1, ABCA3, PPFIBP2, CUL1, ABCC1, EIF2AK4, CCDC33, P4HA1, DISC1, RAB23, PRIM2, TMEM120B, TRERF1, INTS8, ST3GAL3, DTNBP1, ETV6, PARP8, COG3, ACSF3, AP5M1, LMF1, ANKRD31, AKAP13, SPPL3, PPP1CB, PAK1, SLK, ZNF292, ZNF707, TYW1, PARP4, LHPP, TRAPPC10, CEP192, TMEM164, ALDOA, VPS13A, SLFN11, DGUOK, NFIC, ABCA5, TRAPPC9, SMAD3, LARGE1, EXOC2, NR2C2, ALDH8A1, IFT52, NCOR2, CLIP1, NCOA1, STK4, INPP4A, SLC38A9, FASTKD1, PEX5L, WDR74, SGSH, AGGF1, MED30, NCKAP1, PHLPP2, ZNF841, E2F5, MESD, LIG1, VPS54, HDAC5, CDCA7, WDR37, DENND6A, USP33, POLH, PIGG, ERMP1, RNF24, MDM4, SPTLC2, MRPL30, FOCAD, PIK3CB, MACF1, DDX49, BZW2, PHF3, GBA1, ACTR3, PCDH10, PDE7A, MTCL1, DCTD, LRBA, PDE3B, EIF2AK1, RHEB, SCARF1, ZNF517, GLE1, NUDT9, EXOC5, MIGA1, HECTD4, ANK2, NFIA, SH3PXD2A, MGAT5, TAB2, GSE1, SEZ6L2, DNMT1, OPTN, NCOA6, UGT8, ARF4, KIF1B, LARP1, ANKRD28, ADAM22, MLLT3, AP2B1, AOPEP, LMBR1L, NUCB1, ACOT8, DDX6, UBE2Z, PEX1, PDS5A, SNX27, ARHGEF12, CDC42BPB, BCORL1, INTS10, RNF213, DTNB, STAM, ZC3H18, HAUS4, PPP6R3, PKD2, AGAP1, GLIS3, TRPM4, KAT2B, MLXIP, PITPNB, GUSB, MFSD8, CRCP, ATF6, AFG3L2, TJAP1, GRK3, COMMD10, ATXN1, DSCC1, VOPP1, ZNF337, PTPRG, PDE8A, RTF2, TBC1D22A, CEP128, ZFYVE28, CAMK1D, CMTM7, TENT2, BCAS3, SLC37A3, CCDC62, SLC39A9, UBAP2, C21orf58, LETMD1, UBE3C, POC1A, KREMEN1, SON, PSEN1, CAMSAP1, AGO2, CHM, DARS1, C2CD5, DEAF1, CDKL5, FAM169A, MTDH, ABHD18, SLAIN1, MINDY3, CDIN1, TCAF1, CFAP97, NIPAL3, UBXN2A, PTGR2, UBE3A, MAP3K13, DNAJB12, HDAC4, GPATCH1, LRP5, TARBP1, PKM, PIP5KL1, SGMS1, PUS7, PTPN12, ZNF257, EYA3, CKAP5, ARID3B, TMEM38B, KCTD3, MCC, MIMS1, DUSP16, SCG5, MYO19, STAU2, DNM1L, UGGT2, RDX, SEC63, CARMIL1, TBC1D14, PHF20, SFXN5, CHD2, OXR1, BRAF, RANGAP1, LRRFIP2, KANK2, TTBK2, PHC3, SLC3A2, HYCC2, ZNF577, IGF2BP3, TCFL5, GABPB1, SIAE, SYNE1, SYTL3, FOXN3, RALA, SNX9, TOP2A, KNSTRN, TARS2, ECD, RAD54L2, EIF4E3, PCCA, CEP89, SLCO5A1, TOP1, NXN, RCSD1, EPB41L4A, RHPN2, SUMF1, NDE1, CASK, MAP3K5, RTN4IP1, UBQLN1, USO1, DENND1B, SLC30A9, SHPK, CBFA2T2, FGGY, RABGAP1L, ADA, CA13, SPAG1, PFKFB4, ATXN3, CWC22, ERCC4, KDM7A, RFWD3, CRK, ASB1, TTC7B, GOLM1, ASAP1, MAGI3, MVP, RAB2A, EMB, IFT46, FSTL5, ZNF528, SUMF2, STAMBPL1, C1orf21, USP13, ATP11B, PLEKHA2, ACAD10, REXO4, FBN1, DIABLO, NEK7, GAB1, CDK12, RSF1, MRPS35, FAR2, CHIC1, SPATS2L, FIP1L1, CBL, STAG1, FLI1, TUBGCP4, STK40, TMBIM4, ADGRA2, ACSS1, MTERF4, B3GALNT2, PDK1, EPDR1, EYA1, RNF135, FNDC3B, FLVCR1, ANKMY1, SLC38A7, DGKE, IRF4, GTF2F2, MOB1B, LIPH, ADAM17, KMT2C, NDC1, FMNL2, SECISBP2, XPO6, TRABD, ABI2, SH3GLB1, TRPM7, INTS3, TRAM1, SLC30A6, FARP2, EXOC7, UBR5, EHMT1, ERC1, ARHGAP26, SEMA3D, VRK2, CACUL1, DLG5, STK24, HIBADH, RPS6KA5, REV3L, GLS, ZBTB46, ARMH3, CARF, GPR155, ZNF197, RREB1, MAP3K2, EIF4A2, USP30, XPO5, WWP2, USP37, EFTUD2, ZNF12, GPD2, INO80, RBAK, ENO3, UXS1, EVI5, ZDHHC4, SFMBT2, CCNT2, ELMO1, SUCLG2, TKT, KIN, ZMYND8, HIPK2, CMPK1, COG5, LONP1, SSH2, MAPKBP1, SAFB, FAM135A, MEF2C, SEMA4B, CD58, VMP1, PDPR, KLHL3, ZNF208, ATG16L1, CAST, CORO1C, ENAH, LARP4B, GLCCI1, CCDC50, LSM14A, SUN1, ELMOD3, PRR14L, ZNF365, NDRG1, TYMS, AKAP10, XRN1, PICALM, AFG1L, DHRS3, TNRC6B, TNIK, CHRNA5, SAMSN1, ZDBF2, HSF1, RAPGEF4, CEP350, STK3, DCAF17, FAM171B, TFCP2, MDM2, RBM23, PTPRM, MLLT10, RABGEF1, PITPNA, BANP, PPHLN1, MYO5B, CNOT11, PIGB, SNX25, ST3GAL5, BDP1, SMURF1, EPB41, TMEM91, C9orf152, MAST3, PIK3C3, SIN3A, RABEP1, DNAJC7, CCZ1B, HP1BP3, ANKIB1, BBS4, TUT4, ATP6V0A2, ZNF544, NFIB, ITPR1, UNKL, FBXW7, LEPROTL1, BAZ2A, TTLL1, RBBP8, KMT2A, DOCK11, ASH1L, SWT1, PAM, SYMPK, KSR1, CPNE8, IGF1R, WIPI2, MCCC1, DENND1A, POU6F2, RPL8, PMS2, BNC2, TRPC1, CCDC102B, ANKRD39, ELF2, MDN1, DDX55, SRBD1, PKP4, TENM1, TMEM94, SPIDR, CEP250, PLEKHO2, PRICKLE2, ACACA, DMTF1, DENND5B, SPRED2, MGRN1, PPARGC1B, ZFY, MTR, DLAT, VRK3, WDSUB1, MAP3K14, POGZ, LTAP1, AGPAT3, PIBF1, RPS6KC1, TPM4, GORAB, NFIX, INTU, EXOC6B, ANKRD17, TBCE, TYRO3, GINM1, ZNF786, ROBO2, PTPN4, CPNE3, ANKFY1, RAPGEF1, CFLAR, PARD3, FLVCR2, HNRNPUL1, COPZ2, PHACTR4, ACVR1, ARIH1, AHNAK, UIMC1, MDGA1, TLCD4-RWDD3, VANGL1, ESYT1, INTS12, OTUD7B, SRPK2, IKBKB, TAF1B, PSMA5, NSD3, ZNF562, SEC24A, SOAT1, TXNDC11, UBXN7, CENPA, COPS2, POLR3GL, C17orf67, PFKP, BCL7B, SFMBT1, METTL21A, CDK13, SIRAL2, UPF2, KIF2C, GSR, UGGT1, PSPC1, ARPIN-AP3S2, NARF, STIL, BAZ1B, SMARCA2, CNTLN, GPBP1L1, DNMT3A, BRF2, CAMKMT, TTC39C, FGD4, PAN3, RFC5, RNF149, PIP4P2, DNA2, MTUS1, SANBR, PPP3CC, CEP70, RPN2, SETD2, BIRC6, CCDC40, M6PR, DMC1, MTREX, RPRD2, ARHGAP10, NCAM2, EPHA3, PPP1R21, CREBRF, FOXJ3, STRA6, KMT2E, PHF13, DCLRE1B, NEK11, HGSNAT, BRWD3, TBPL1, MAPK8IP3, IARS2, ZNF778, VPS13C, C8orf76, BNIP3L, CDC123, XPNPEP1, DPY19L1, ITGAM, NAPEPLD, FCSK, TRAF3, RB1CC1, PHLDB2, ZC3H11A, ATXN2, ARHGEF18, TBC1D12, SCMH1, CDK19, NFRKB, DIS3L2, CNOT6, FBXW8, TECTA, AASS

Column: pnas.1811728115.sd04.xlsx-BC1-BCBL1_NaB_TPA-known_circRNA-gene_symbol
Genes (251): NUP62CL, GFPT1, AGFG1, EXT1, NHEJ1, SF3B3, RAB3IP, DNAJB6, RNASET2, DHX35, RBM5, PHRF1, SLC37A3, CPNE3, RPUSD4, STK3, INTS1, PTPN13, NPR3, CCNL2, PPP3CC, MROH1, BAIAP2, AMBRA1, HADHB, SMAD5, HACE1, ABCC5, CLN3, STX6, PRPF6, B3GALNT2, STX7, UBAP2, SNX29, DCTD, CAMKK2, IDS, MAD1L1, RECQL4, SELENOT, CLK2, NRXN2, GATAD2B, HERC2, STK39, ACBD6, ZNF124, ANKDD1A, TRABD2A, KATNAL2, ATF2, CCDC88C, EIF3B, SND1, RRAGD, SERGEF, BRPF3, MLLT3, SOCS7, ZNF75A, CLIP1, CNTLN, NEK1, ARMC8, TATDN2, GOLGA1, SHQ1, FBXW8, SLC30A7, ERC1, YY1AP1, TFRC, HMBOX1, NLK, RHOT1, SCMH1, PUM1, LITAF, MTX2, KATNIP, BRWD1, SMG1, ELMO1, HECTD4, MAP3K5, UGGT1, RPS6KC1, PI4KA, DBP, NFAM1, FCSK, EYA1, NQO2, TCF25, ATP2A1, CEP350, NDUFB2, DHDDS, TYW1, FTO, KMT2C, RRM2B, BZW2, PMM1, NR6A1, GALNT2, ENO1, RSBN1L, RPS6KB1, ZSWIM4, PALLD, NFIX, ITPRID2, ABL2, BUD13, ARID1B, RNF11, CHST15, KHDRBS1, MFSD8, AGTPBP1, OR51B5, XPO5, CPSF2, BUB1, LMTK2, USP37, SLC25A44, ANKIB1, PRELID3A, SQLE, S100PBP, TERT, KDM4B, CYRIB, DNM1L, HYCC1, EXOC6B, RRP12, SLC35F2, PUS7, KMT2E, SMG6, PSMD9, DTL, SLMAP, NXN, KDM5A, TXLNA, GPATCH3, DMC1, IGF2BP2, WWP1, TASP1, DNM3, ACOT8, RBM28, MLF2, PSMD11, LSM14B, BIRC6, SNX25, MIB1, SPEN, IPO7, DLG1, TOP3A, LNPEP, KPNB1, ARID2, RABGAP1L, NOP58, LIPH, YTHDF2, PPM1D, CAMSAP1, RAD23B, PIK3C3, IFI6, HIP1, VWA5A, GPATCH2L, CTDP1, GON4L, SQSTM1, PSEN1, SLC3A2, WDR43, RABGEF1, RNF111, TRRAP, RFWD3, CCT4, SLC30A9, ANKFY1, TBCE, AUH, PSME3, LYPLAL1, ANKRD17, USP39, MYO19, TXNDC11, SRCAP, STK40, AGGF1, PPHLN1, MARK4, ATG7, PRKAR1B, RBM4, DNAJC1, SDE2, PDK1, UIMC1, FBXO42, PPP6R3, QRICH1, NHSL1, ZFAT, AGAP3, ORC5, PARP12, TACC3, PRIM2, PABPC1L, TICRR, RERE, DCAF5, ASH1L, TANGO6, RNGTT, SUCLG2, FMNL2, GBF1, RER1, STAT6, RASSF8, ARIH1, ZC3H3, ARHGAP26, STX5, SLC17A8, TFDP2, ARPC1B, PCNX1, KCTD3, UHRF2, RNF10, CEP128

Column: pnas.1811728115.sd03.xlsx-Known_circRNA-common_in_PTLDs-gene_symbol
Genes (1010): DOCK11, KLHDC10, DGKE, FGGY, MED13, FBXO11, SPG11, TMEM138, DEMA1, ARHGEF12, CHD9, VKORC1, UBE3A, IPO7, EEFSEC, SLAIN1, PPP1R13B, SLX4IP, DDX21, ARL6IP1, PLCG2, PSME3, ZNF707, R3HCC1L, CSF2RB, IBTK, EML2, FLI1, CCAR1, ATP2C1, APBB1IP, HSPA9, PAG1, SANBR, CD80, STT3B, SND1, ADPGK, UBAP2, SPAG9, DHTKD1, AGGF1, USP4, LRCH3, LRRK1, SLF2, SEL1L3, SP3, SERINC3, SLCO5A1, EIF3H, ZDHHC20, R3HDM1, FNDC3B, C1orf50, DCAF6, MIB1, MCTP2, RSF1, FASTKD1, CAMTA1, EEF2K, GTF2E1, CEP128, PITPNB, USP6NL, HIBADH, BBX, UCHL3, NCOA1, SEC31A, TANC1, PPP2R5C, EXOSC9, PTPN22, SP100, ARAP2, ZNF607, ACVR2A, PRUNE1, MAPK8, TMEM87A, RAB18, PHF8, ARHGAP12, ASAP1, VWA8, TRPM7, TNFAIP8L2-SCNM1, CDK8, GOLIM4, PNN, GRHPR, RTN4, MDM2, LETMD1, NOM1, UIMC1, UBXN4, CNOT1, AGO2, PDCD11, CANX, ATP11B, UBE2Q2, DHX34, SBDS, SMC3, UBR2, GALK2, CD2AP, LNPK, HERPUD2, NUSAP1, ASXL1, UBR5, MMD, SYNCRIP, MARK4, DDX17, NRDC, COX5A, LPAR1, SETD2, PTBP3, ZNF362, IGF2R, SLC15A4, ATXN2, RNF145, ZNF512, DNAJB6, DGKD, HABP4, PCMT1, NEK4, RPS5, CUX1, SLC4A7, FOCAD, SLC37A3, FKBP8, FBXO7, SLC19A2, AXIN1, ZFAND6, TMEM161B, TASOR2, VPS36, LARGE1, RBM5, CIRBP, SKA3, MCCC1, LAX1, CEP135, MDFIC, CHD7, TEP1, MIA2, TMEM165, PI4KB, EIF3D, PLXNC1, MAP3K1, VAPB, RNF34, AEBP2, LEPROTL1, GFM2, CLPX, DENND1A, TBC1D14, KDM1A, GCN1, MASTL, PIKFYVE, NUP50, NDUFS1, MED17, FKBP5, VPS13C, ELMOD3, CDKAL1, KPNB1, SNX6, PPHLN1, FOXN3, SETDB2, ATP5F1C, TARS2, FUT8, TBCD, DENND1B, EGLN1, ILRUN, LIN54, ZNF827, NARS1, ZNF79, GLG1, SLTM, DIPK2A, BBS9, HIPK2, ERBIN, LYST, CHSY1, SLMAP, SCFD1, NEK9, ZNF451, ASH2L, ZNF609, QTMAN, USP25, ATXN10, TRIP12, PCMTD1, FXR1, LDLRAD3, PUM1, ELF2, SNRK, GDI2, EXOSC10, EP300, POLI, EMB, CCNB1, GNAI2, COPA, PARP8, CORO1C, NFYB, KIAA1191, C2orf42, RUFY2, SCAP, ZC3H14, MDN1, ZHX3, ATM, RLF, TRAPPC10, ELP3, VRK2, CCDC102B, BAZ1A, SYNE1, RNF138, RICTOR, MTDH, GMIP, SIRT5, ASH1L, TLK1, CLNS1A, GOSR1, MBNL1, NAP1L4, RAPGEF1, DNM2, DNMT1, RBM33, SMC1A, ADAM22, UBE2K, RUNX1, UGP2, GAPVD1, WDR7, GOLPH3, PATL1, RHBDD1, ENOPH1, ZCCHC7, PHC3, RPS6KC1, STAM, OXCT1, ALKBH5, CTCF, SRBD1, FAM168B, CFLAR, ZNF766, GPBP1L1, TRIM35, SLC8A1, PPP5C, AGK, TBCEL, KPNA5, TMX1, TRA2B, MCM10, PPP4R3A, COA1, OMA1, SEC11A, RANGAP1, ZBTB24, ARFGEF1, UBA2, LARP1B, PSME3IP1, UBN2, SLC30A6, RALBP1, ABCB7, MINDY3, UBXN7, AATF, EXOC6B, PLEKHM2, MFN2, SIPA1L3, TC2N, MGA, MRPS6, DCTN2, GATAD2A, ZNF431, RILPL1, MAP2K4, DCUN1D4, RNF169, KDM8, ATF6, HP1BP3, ZRANB1, CCDC90B, HERC1, EEF1AKMT1, STK40, TBC1D1, TMEM184B, BTAF1, FNTA, CNOT6, HTT, TENT2, PRDM2, SYNRG, FNBP4, CLIP1, HSPA4, ELF1, ELK4, SCAF8, SCMH1, SLC25A26, RIC1, PCNT, PIP5K1C, NBAS, STX6, ITGAL, TTC28, DNAJB12, YEATS2, ZNF148, ZBTB11, ACTR3, FANCL, SMARCC2, ACTR8, RANBP9, SENP6, BARD1, ASXL2, HCLS1, CAMLG, IL27RA, BNC2, BCL11B, DYNC1LI2, PPM1D, STK17A, ANKRD12, PRKCB, VMP1, SHKBP1, CDK12, ILF2, MAPK1, DDX6, PRRC2B, ARB2A, CPNE3, KRABD5, ESCO1, WDR41, CDK17, COG5, AAGAB, UBAP2L, L3MBTL4, TNPO3, HAT1, HERC6, STK4, WDR20, ARL8B, RSBN1L, AKR1A1, RIPK1, STK39, UBE4B, PHIP, ANKRD13C, CEP43, SAFB2, IPCEF1, SNX11, CRAMP1, AURKA, RBM27, SSH2, INO80, DNA2, CSNK1G3, PDK1, SDF4, NFATC3, NPEPPS, SPIDR, PRRC2C, FBXW4, ZFAT, ERI3, MED13L, NAB1, ILKAP, FAM120A, IKBKB, ZFX, XRN1, MFSD8, TANK, CCDC88C, CLASP2, RBM6, USP14, CAPRIN1, MMS19, PRR5L, SUZ12, PCCA, CCDC9, FIP1L1, CARNMT1, MERTK, ETV6, MAN2A1, TTL, ST3GAL5, ZNF608, ZZEF1, SOS2, HNRNPM, SP140L, WAC, ANKRD11, LCOR, QKI, RAPGEF5, PRKAR1B, NUP153, RCL1, FARSA, INTS2, NMRAL1, TPP2, FNDC3A, IL21R, NCOR2, BIRC2, MBTD1, ATXN7, SPATS2, URI1, NSD2, MANBA, DHPS, RNF13, ARCN1, EPRS1, NEK7, ANKLE2, FTO, ZNF680, DAP3, ASB3, RAB21, CCDC7, GON4L, LMBR1, AKT3, CACTIN, PRKRIP1, GTF2I, UHRF2, POLE2, PICALM, RC3H1, SLC38A1, GGA3, ZDBF2, CEP192, FAM135A, DIS3L2, MYBL2, BFAR, PAK2, SMARCA5, SAMD4A, PDIA4, AFF4, FAM193B, SPPL3, HMG20A, HMGCL, DNAJC5, MGAT5, ITPA, RARS1, DHDDS, ZNF81, ZCCHC4, ASPH, ZMYND8, NNT, SBNO1, TSN, CLEC2D, PPP6R2, GPBP1, PHACTR2, TMEM50A, MCU, ECPAS, SEC24B, SUCLG2, DTNBP1, GSK3B, OPTN, APOOL, PALB2, CDK13, SEC24A, MITD1, EMSY, TPX2, RPAP2, HBS1L, GPATCH1, MYCBP2, ERAP2, ANKIB1, KHDC4, CRKL, CDYL, TMEM181, TBC1D31, ZNF823, CAPZA1, UBXN2A, UPF2, ANKHD1, RBM41, ARIH1, SRSF4, TXNL4B, LRWD1, AREL1, PRMT5, FCHO2, ST6GAL1, OTULIN, KIDINS220, SLC25A16, IRAK3, RALY, RNASEH2B, HPS5, TMEM245, XPO1, PPM1B, SPECC1L, ZNF638, USP8, SAFB, GTF3C5, CCDC134, RREB1, ZMYM4, RSRC1, RYK, FGD4, FOXK2, DHX33, CCDC91, RPS6KA5, ABHD3, AP3S2, USP3, RCAN3, SMARCA2, SPPL2A, MORC3, EIF4E3, TNRC6B, TTBK2, DNAJC6, CBFB, MSH3, NIPBL, DISC1, CLEC16A, ZNF652, SLC39A8, SCLT1, SLC60A2, CREBBP, NOLC1, DENND4A, CTBP1, ACAP2, IQSEC1, SDAD1, MAN1A2, YY1AP1, EXOC6, TIMMDC1, PMS1, TUBGCP3, DOP1B, SOD2, EIF4G3, ESYT2, AFTPH, IKZF1, ZNF532, LCLAT1, GLE1, CDK14, ETS1, PHF21A, SENP2, SPG21, MTO1, TMPO, MALT1, MCM6, NLK, INTS4, POLR3C, VASP, PTK2, CCNY, ATP6V0A1, DPY19L1, ANKAR, EML4, ACADM, TNIK, RPS6KB1, TRAF3, TDRD3, REV1, CLK1, SNX25, NCOA2, FARP2, ADAMTS17, KLHL2, PIK3C3, NOP14, PPP4R1, PARD3, TASOR, ZC3H12C, USP48, HUWE1, ARHGAP10, RNF111, CARF, BMPR2, GIN1, PILRB, TMEM135, AGTPBP1, SHOC2, ISOC1, NAA25, USP34, PLEKHM3, POLR2A, CEP350, NDE1, STAMBPL1, TNPO1, ZNF292, VPS13B, GNB1, ARID4A, CMTM7, ERCC6, SWT1, RELB, CEP89, RNF149, CDR2, EZH2, ZNF585B, CD99L2, SOAT1, TPM3, MYO9B, UBE2D2, MLYCD, GTF2F2, CAMSAP1, BABAM1, BIRC6, HNRNPUL2, RBM23, SOS1, FBXO9, SNX14, ENGASE, SH3KBP1, HADHB, TRAPPC9, CBL, GSDMB, MRPS35, SETD3, EFCAB13, BANP, STAU2, LPGAT1, CARHSP1, MARCHF6, BUD23, SYTL3, RSL1D1, GOLM2, FBXW7, GLB1, REPS1, ANKRD17, FOXJ3, SRCAP, CCZ1B, DEF6, RPRD1B, HNRNPC, CSPP1, TTC39C, RMDN3, DNAI4, DDI2, ASCC3, VPS35L, HOMER1, TUT7, RASGRP1, RNF213, EVC2, OTUD4, RAB6A, RIC8B, AKAP10, SFMBT2, NUP54, EPS15, TMED2, EIF4B, RAB3IP, ARIH2, EHMT1, SPECC1, REXO4, HERC4, DROSHA, PKN1, RASA2, YAF2, GIGYF2, ZNF124, EXOSC1, CAMKK2, MTRF1, VAMP3, NUP35, NFAT5, RAB27A, IQGAP1, NFX1, PSMA7, PCNX2, CEP85L, PPA2, CWF19L2, ORC4, KLHDC4, KMT2C, PPFIA1, WDR1, RPA1, TTLL1, G3BP2, IARS1, NKAP, TRIM33, NUDC, SDK1, VDAC3, FAM13B, CNTRL, RNF10, ZNF236, ERC1, TRIM25, UBE2G1, ZNF215, RANBP2, PTTG1IP, GABPB1, NAPB, ADAM19, ABCC1, SEMA4B, PCM1, ZEB1, PSD3, NEIL3, TGFB1, RNF19B, LZIC, MIGA1, RIT1, CUL3, LYN, FAM114A2, PDS5A, TACC1, SEPTIN6, MKLN1, XRN2, FUNDC1, PTPRA, TTC13, ZNF394, GLS, RBM39, TTLL5, PHKB, BRWD1, METTL3, GANAB, ZCCHC17, DYRK1A, PDE3B, TET2, DOCK8, CHD6, RERE, PCNX1, AFF1, DYNC1H1, WASHC3, DYM, ATP7A, PPP1CB, TPM4, PDE4B, USP32, TBC1D12, LRBA, TRAF5, UXS1, NDUFA10, UBQLN1, HOOK3, KLHL8, OGA, PAFAH1B2, XPR1, PIAS2, SHPRH, ZC3H7B, ARFGEF2, UGGT1, EMC2, ARPC2, CHMP5, EYA3, IFNGR2, HAGH, OGDH, PTP4A2, HYCC1, CCDC66, KMT2E, CHEK2, ZCCHC2, SNX13, ATXN1, MVP, CHD2, N4BP2L2, APLF, PLPBP, MLLT1, SENP1, SCYL2, FAM53B, CDYL2, FRYL, CDC42, PSEN1, UTP18, FARS2, YWHAE, CLASP1, NOPCHAP1, MRS2, BRWD3, ERN1, RELL1, TERF2, AP3D1, CIZ1, NOL10, EAF2, SF3B3, FOXN2, HAUS4, HIPK3, GSE1, STK3, RNF168, PAN3, POLD1, ZKSCAN1, PDIA3, DOCK1, YPEL2, MAPK9, HECTD1, RAD23B, FCHSD2, SMG1, IFI30, RHOF, SLC38A10, CRLF3, PIAS1, EIF3M, ATP8A1, UTRN, ZBTB44, CNOT6L, ZNF398, PRPSAP2, RHOBTB3, ZNF430, ATP2B1, PMPCB, LARP4, BAZ1B, MTMR1, RABGGTA, TRMT2B, UBE2J2, NEK1, NUP98, RBM4, CCDC126, ATP2B4, CREB3L2, EPSTI1, GPATCH2L, DNAJC2, SETBP1, RAD54L2, BCAR3, ZSWIM6, LRCH1, LMBR1L, CD53, ARL13B, SH3GLB1, RASA1, SMCHD1, CCSER2, SDCCAG8, PAPSS1, SH3PXD2A, ZNF841, RABGAP1L, ABHD2, RAD18, PHF14, SDHAF2, ZDHHC21

Column: pnas.1811728115.sd03.xlsx-Known_circRNAs_in_EBV_PTLDs-gene_symbol
Genes (371): FNIP1, PASK, NXPE3, MTCL2, TRAPPC10, HINFP, ANKDD1A, ASCC1, PPP4R1, NR2C2, PTGES3, APOL1, MFSD11, RALY, UTRN, MELK, MOCS1, UCK2, TOP2A, ZNF292, AZIN1, RSF1, CARMIL1, SLC9D1, GRM4, CRAMP1, BCAT1, MTHFD1, CLIP1, FBXW8, BTAF1, DLG1, SLC7A1, TRAPPC6B, MCTP2, PPP1R12A, PRORP, CPEB4, GAS2, SMARCA2, VPS13D, COX10, FOXRED1, LPIN1, TNRC6B, GFOD2, MAGT1, MYO5B, NDUFA8, LDLR, RANGAP1, KANSL2, ASH1L, PRDM4, RSL1D1, USP36, NDUFV2, COG7, RPN2, SLC38A7, ANP32E, TUBGCP4, MSL1, IBTK, CNOT7, LSM14A, FARP2, AP1G1, PDCD6IP, SPG11, CLASP1, DYM, FOCAD, STAT3, ORC4, RFWD3, MVB12B, BIRC6, KCNQ5, COQ6, PHYKPL, ADGRE2, CASP9, SCAF8, PRKRIP1, TULP4, YY1AP1, LDHA, NOP14, DDX46, CORO1C, PRKDC, TANC1, FAM193A, PRKCB, ELMO2, MYH9, CHFR, DDX50, USP7, PTPN13, TCF20, NDRG3, HDAC4, HUWE1, MDGA1, IFNGR2, LARP4, TMEM184C, ABL2, OSBPL8, UGGT1, PDXK, HDGFL3, USP8, EYA3, STX6, LUC7L, HIVEP2, NOC2L, BMAL2, TNPO2, MCCC2, TMLHE, ACIN1, NDUFS1, SEMA4B, USP34, LMBR1, NRXN3, KDM4B, STX16, UPF2, ATXN7, AFF1, AOPEP, RSRP1, PAK1, TMEM128, HELZ, SEC23A, RAB11FIP4, EMILIN2, TRRAP, VAV2, CERS6, EIF3I, PPP6R3, NUP153, PDE7B, SLC2A9, FXR1, EHMT1, ARHGAP10, CPEB3, PRIM2, RELB, NSMAF, ZNF208, INO80C, WDR26, ARID1B, AP5M1, DDX10, FKBP5, WDR37, TGFBR2, MTMR14, RPTOR, PARD3B, SEC24A, POM121, PAPOLA, CYFIP2, ARL3, SLC30A9, CTPS1, ESYT2, SEC23B, CNOT1, WWC3, SLC4A7, TCF25, KDM7A, LRBA, TRIP4, VPS35L, ATL3, LATS1, CCDC88C, SPAST, MIGA1, SPECC1, KHDC4, MAPK8IP3, LARP4B, USP25, PRPSAP1, AMD1, FANCD2, EIF3B, CLIP2, SMARCC1, BBS9, FANCI, AP3S1, SELENOI, SOCS7, SPATS2L, PRPF6, SRPK2, SYNE2, USP48, FBRS, TRUB1, ARFGAP3, GPATCH2L, KIF14, HDAC5, EDC3, GCLM, ZSCAN26, LYN, FMN1, PLTP, TMEM38B, RABGEF1, UBP1, MYO9B, SERGEF, SMG6, NR3C1, HABP4, ECE1, ZNFX1, PITRM1, PCNX2, NKIRAS2, BARD1, TESC, SLAMF1, UBR3, PLEKHM1, DOT1L, TM7SF3, ANKRD28, FBXO31, PRPF3, MPZL1, C19orf47, ZDHHC5, THAP4, EXOC4, BCL2, MAP4K3, CTDP1, AURKA, MVP, PARP12, HYCC2, TTBK2, CACNA1C, DCTN1, KLHDC4, KHDRBS1, LPXN, NCOR1, S100PBP, SLC9A8, PHKB, ME2, PHRF1, SREBF2, PPARA, ARPC1B, SLC11A2, SPIDR, RAB28, OXR1, SCLT1, BRAF, NSD2, DYRK1A, MAP3K5, ENGASE, CHD1L, XPO6, ABHD18, HERC6, PUM1, ARID2, GDAP2, SAP130, GLCCI1, COCH, DFFA, UQCRC2, IFT80, KDM3B, NF2, ATP6V1E1, AGPAT5, CHD4, TLE4, KLHL21, CC2D1A, SCMH1, ZDHHC17, DENND3, MDM2, CARM1, RERE, RMC1, TPR, JADE1, PSEN1, MEF2A, GOLGA3, TRIM4, ANKRD44, GON4L, AAGAB, HECTD4, B4GALT6, SMAD1, MORC3, EIF1AD, CAPRIN1, EI24, SEPTIN10, TAF12, ABCC1, PLCG2, CHPT1, WARS1, PPP1R12C, ALS2, WDFY1, CYFIP1, GALM, GLE1, CHD2, GALK2, PARL, MAN2A1, TBCD, NUP43, GUSB, CLN3, CDC27, SH3KBP1, RAB5IF, TNKS2, REV3L, TRAPPC8, TNFRSF10B, FBXW4, STRN, LETMD1, SPRYD7, STK3, PRELID2, ARHGAP15, FNBP1, DCAF5, GMPS, ZBTB49, MIB1, ITPR2, ANKIB1, L3MBTL4

Column: pnas.1811728115.sd03.xlsx-Known_circRNAS_in_EBV_-_PTLDs-gene_symbol
Genes (240): SELENOI, TMEM245, SLC12A2, CTPS1, BIRC6, SLC35F5, RUFY1, ZMPSTE24, CLASP2, ATP8A1, CDK17, RAPGEF6, RPS6KB1, PDS5A, OMA1, SLC22A3, STAU2, CREBL2, SLC10A7, MED13L, KMT2C, DEPDC1B, THOC2, DAP3, VTI1A, SMAD2, ERGIC2, LYPLAL1, SOX5, TRAPPC6B, STX5, INTU, UXS1, BRWD1, BUB1, CHMP4A, CRCP, CSE1L, RAB2A, PIK3CB, CEP135, AGTPBP1, STRBP, NUP98, HNRNPA1L2, REL, ARID1B, ACTR10, FBXO11, ORC5, STAG2, ZCCHC7, ARF4, UBE2K, TAX1BP1, UBA2, C2orf42, ACTR2, PIK3C2A, PTK2, SHPRH, PLXNC1, ATM, CEMIP2, NRF1, CNOT9, GIT2, MCM10, SRSF1, NPLOC4, SERINC5, ST3GAL5, BDP1, LSM14A, SPAG16, COG5, DDX17, RPRD2, STK40, PPP4R3A, TBC1D31, PPIL2, ELMOD3, KLHDC1, CRLF3, SETX, ZZZ3, LETMD1, SEL1L3, XPO1, SDCCAG8, HECTD2, RBM6, PGAP3, UBR5, SPAST, STK24, TMEM209, EFCAB13, ZNF780B, INO80, MAPKAPK5, CDK8, TADA2A, TXNRD1, WDR33, CEP192, SUCO, ARID2, MYO9A, APLF, DUS2, PDE8A, EPS15, PPIL4, DEGS1, EP300, UBE2Q2, ODF2, NPEPPS, KDM5A, PSPC1, GTF3A, UBE3C, GOLGA4, SYNRG, FCHSD2, NUP160, SLC35A5, RELCH, ZNF236, TXNDC16, ADD3, BRCA1, ZBTB11, FAM216A, XPNPEP1, TMEM156, MORN2, FNDC3B, ZNF83, PTPN4, PHC3, TLR6, NAXD, CHD6, ARPIN-AP3S2, NHLRC2, ATAD2, ROCK1, AXL, BARD1, MPHOSPH8, YIPF6, SNX2, SGTB, KIF23, ESYT2, RPRD1B, KIF2A, PCMTD1, DHTKD1, BRIP1, CCDC91, STK3, RAD18, MEF2C, TM9SF3, ZMYM2, MAPKAP1, HYCC1, TIAL1, SHQ1, PRR11, PHF20, IFT46, UBASH3B, STRN3, SETBP1, MAPK8, FOXK1, MRPL30, ZDHHC20, EDEM3, STYX, AP3B1, BRIX1, ANKRD36, FOXM1, NEMF, ABCA5, ZNF827, ZC3H7A, ASH1L, TUBGCP5, DENND4A, GPR107, SAFB, CYP51A1, CDKAL1, MED17, CLIP1, RSF1, ATF7IP, RNF4, NLGN4Y, GNB4, CBX3, DBP, UTP6, PTP4A2, TUT4, DCP2, ANKRD44, ATP11C, ITGB3BP, UBAP2, ZFAND4, LRRFIP2, RBL1, BACH2, SMARCC1, SLC33A1, RASA2, AFF2, CCDC7, MFSD8, ATP2B1, ARFGEF1, HELLS, KIF14, RNF216, GNG7, RAB4A, TNS3, ZNF737, DNMT1, BIN2, KATNA1, KLHL24
